Paper: PMC8252845 (part 4 of 57)
Gene lists read by software from the paper's tables and supplementary files (Rummagene). Names were converted to human gene symbols, whatever the organism studied; row order is not kept.

Column: mmc5.xlsx-TotalGO-Unnamed_18
Caption: Multimedia component 5
Genes (1051): CCNE1, NR1H3, SPRED1, NBN, TRIM11, HDAC4, ARNT, KPNA4, IL13, TIMP1, RELA, ZFPM2, P2RX5, HNF4A, PIK3R1, KLF2, AR, COL3A1, TSG101, YWHAZ, CCR6, HNRNPK, BAP1, NR0B1, MICA, CREB1, ARHGEF19, LGALS9, BMF, COL4A1, HOXD8, KDR, TAB2, TNFSF11, CPT1A, ULK1, ALK, CHGA, PIAS3, MEOX2, SLC1A1, CD93, PRKCZ, SMC1A, PGRMC1, FURIN, PLXNC1, CEMIP, EGLN1, PPP1CC, PRKAR1A, PXDN, ARL6IP5, FGFR2, CAPRIN1, BMP6, CTBP1, BCL2L1, E2F5, DKK2, REST, CD44, GNAI2, MAP4K4, KDM5B, MMP2, P4HB, STK4, GSTP1, SOX4, CCNA1, SDC4, FGF7, MMP7, CCNA2, IL4, BCL6, DND1, FEN1, PPARA, EGR2, SPHK1, VPS18, ATG4B, RORA, CDC27, MPL, SOD2, CDK6, TCF21, SEL1L, CPEB4, FASN, SOD1, TTK, SH3PXD2A, MDM2, HSPA8, LRP6, MECOM, VAC14, POR, INPP5D, SKP2, TFPI2, PCGF2, HOXA7, TWIST1, CYP7A1, CDKN2A, TAF9B, SFRP1, LEFTY1, PRKG1, ITGA5, PDCD10, ATG4D, ABCA1, CDK2, UQCRFS1, SKI, NPC1, IL10, APP, PTPN14, BGLAP, MAPK3, PIK3R3, LRP1, OXTR, VPS4B, PRKAB1, SRF, LAMC1, MLEC, LDHA, EFEMP2, HSPB2, DDIT4, E2F3, TLR3, CLDN10, AGO4, HMGXB4, NOX4, ABCG2, CARM1, ARF4, SETDB1, NR2E1, CAMK2D, SFRP4, DMD, DHFR, MYB, FOXA1, ACVR1C, TNFRSF10B, TPM1, HDAC9, TET1, MYD88, SDC1, PAX6, IL12A, TRIM24, PTHLH, VSNL1, FOXP3, PIM1, PSMA3, ENG, CDK4, MYCN, PSMD9, SYT1, HPSE, SMARCD1, DLL4, WNT3A, SAMHD1, SUFU, SOCS2, TLR2, NTRK3, MYL9, PICALM, TNFRSF12A, CDKN2C, JCHAIN, PPARGC1A, UBE2N, EIF2S1, FKBP1B, SPRY1, HECW2, PPP1R10, SIRT2, PDCD4, ASZ1, PTPN1, MAGI2, TRADD, USP14, CTCF, JPH2, CEMIP2, FOXG1, TUSC2, RAD23B, CAB39, AMOT, TP53INP1, MMP1, CRIM1, RRAS2, SIX2, IFIT2, EIF4G1, PARD6A, PSME3, L1CAM, PRKCD, RERE, GCM1, MYH9, SNAI1, HOXC13, ROS1, ZAP70, ACLY, RORC, PTK2, COL4A2, SFPQ, ARL2, POU4F2, GABARAPL1, HMOX1, PALS1, ARPC5, SEC24D, DUSP10, PEBP1, DVL1, PTGS2, ANXA2, ACVR1, ARID1A, TCF7, SMAD7, AGO1, SLC6A4, CCN2, AKT2, CUL2, WNK1, ZFP36, JARID2, IMPDH2, EGLN3, GPM6B, DYRK1A, KDM3A, RHOB, LGR4, IL1B, ATG7, POLD1, ATP5F1B, TLR7, APC, TYMS, IL6, PKD2, PRDX3, UBE2I, PTK2B, PBRM1, JADE1, MAZ, IRS2, FADD, RAD21, IFNB1, PTPRO, MAPK13, COL1A2, IGF1R, CCL1, VHL, ITGB1, FGFRL1, CCNG1, PRDM1, ITCH, CXCL10, RET, BMPR1A, NET1, LLGL1, SH3GL2, BRPF3, CAV1, IKBKB, ACTG1, N4BP1, GJA1, NANOG, XRCC5, OTUD7B, GAPDH, MSMO1, MYC, BCL9, RARB, PIK3C2B, MSH6, RRAS, LTF, TNFAIP3, STK11, KAT2B, TNIP2, PIK3CB, UBE2C, RHOA, NR4A3, MTA1, PAK1, ADAMTS6, TICAM1, GCSAM, LGALS1, CTHRC1, CAMK2G, KCNN4, JAK1, TNFAIP1, CXCL5, OLFM4, MBNL2, NR3C1, TAB1, IKBKE, ID1, XBP1, NCOA1, FASLG, CXCR6, BRCA1, NCOA3, LPL, GRB2, GRB10, TNF, APOB, IL17A, RPTOR, RAB10, PTPRF, CACNB2, VMP1, CTNNB1, LAMP1, HOXA1, PRKCB, AGTR1, TFRC, JAK2, AKT3, CDC7, MZF1, IQGAP1, KDM2B, IL13RA1, BTK, VEGFA, ESRRA, BDNF, FZD3, SNAI2, CPEB3, MMP16, PRKD1, SCARB1, STMN1, STAT5A, SOX6, RBL1, MRE11, PMEPA1, HMGB1, FMR1, RAD51, NLRC5, KIT, MAFB, SDCBP, HMGA1, CISH, CASP7, ADAMTS9, RGS2, JAG1, DAPK1, TGFB2, MSC, TNFSF10, MFN2, FBXO31, SYK, SOCS3, S100A8, DUSP1, PDIA3, KDM6B, AXIN2, SYCP1, FLOT1, CSF1, RAD50, HMGA2, TERT, RAB13, TGFB1, SYNCRIP, RHO, SPRED2, PPIB, RHEB, CHUK, DNAJC27, KCNH1, IRF5, ABCB11, PDGFRB, FOXP1, WNT7A, ATF6, PRDX1, EGF, PCNA, MAPK8, POMC, MET, HIF3A, SOCS1, CD226, KRCC1, VAMP2, HMGCR, RFX6, IRF2, EIF3A, RUNX2, DEFB1, SMAD1, CD276, FOS, NMI, LRRC59, NCOR1, BIRC7, RBBP8, TGFBR3, PON1, ACSL4, RAPGEF2, SH2B1, EDN1, CCNF, AKT1, ALCAM, STUB1, MAP2K7, JAK3, TRIM32, RDH10, YY1, SALL4, TFF1, LOX, EED, ACSL1, G6PC1, FAF1, PPP2R2A, TOMM20, IFNG, CXCL12, SRGAP2, ARHGAP26, DRD1, SRR, JUND, CAPN6, PTX3, FUT8, TNFSF13B, RAB1B, FSTL1, SNX19, KDM2A, BMP2, SPP1, HOXB7, IGFBP5, PURA, FOXF2, TFAP2A, PRKACB, JUNB, PDE4B, ATM, SIRT1, MEF2D, CXCR4, PRKCE, ARHGEF2, MED13, FOXO1, BNIP3L, CCNT1, CYP11B2, GLUL, MAP3K7, TP73, NOTCH2, TACC1, PAX8, THRB, PPIF, MAPK9, BTG2, CDC42, PPARG, NF1, STAT6, CACNA1C, SPARC, NAA10, CYP19A1, ITGA6, CACNB3, TCF4, CDK16, APOE, SMURF1, ATG5, KMT5A, GATA3, CASP8, ZFYVE9, FBN2, COL5A1, HNRNPU, IL12RB2, PIK3CG, DGUOK, TGFBR2, PIK3CA, MTDH, ITGA11, RAP2A, FGB, S100A9, GNAI1, RDX, NASP, LRRFIP1, MIF, MECP2, TJP1, ANAPC1, FZD7, BECN1, SIAH1, TSHZ3, BSG, FGG, PDGFA, MALT1, UBE2A, FOXE1, FGA, DNMT3B, GNA13, CCNT2, SRC, MMP9, CBX4, IGFBP3, CNR1, BMPR2, PTPN2, KIDINS220, SIRT6, PIK3R2, BMP7, PRDX6, DAB2, PDGFRA, HNRNPD, ELMO2, SOX2, SHC1, CDK1, ARID3A, CCL2, FGF2, DLL1, MAPK14, CD22, AMFR, IRF4, ATG4A, ATXN1, ROBO1, INPP5J, DOCK4, IGF1, MMP14, BCL11A, CDC25A, CRKL, HOXA5, SEMA4D, ARID4B, NDST1, NTF3, CCDC88A, HRAS, EHD2, TCL1A, ADRB1, CCND1, HSPA4, TET2, CLU, LEF1, TRIM71, CPEB2, ANLN, TLR4, PRKCH, WNT1, LIN28B, CEBPB, JUN, RASA1, SND1, SLC31A1, TBX21, YOD1, NEDD4L, DNM1L, CCR1, PKD1, BRD7, PIEZO1, CARD11, CADM1, STX1A, BCAR1, LOXL2, NR5A2, FGF8, METTL3, COL1A1, SMAD2, MMP15, GPD1, ROCK1, BASP1, PLAT, HES1, MMP11, LIF, SLC2A4, USF2, PDGFB, DNMT1, SFRP2, PCK1, NOD2, MTA2, PBX3, POLE3, SERPINE1, NFKBIA, KIF26B, ERBB3, CCN1, ICAM1, FGFR3, MAOA, NCAPG, CHEK1, PHLPP1, RAB18, RUNX1, ETS2, MAPK1, NEO1, SATB2, TICAM2, RPL11, PTCH1, EP300, ERBB2, MAP2K1, DAPK2, FOXO3, RBL2, NCOR2, RAB5A, HDAC8, LIMK1, GREM1, MEF2C, SNCA, PLAUR, SMAD3, RAB11FIP2, KDM4B, IRAK1, PLK1, SIRPA, CYP2U1, CBL, PRKDC, IL18, HPGD, FRZB, PAK4, ELF5, TF, TRIB3, IMPDH1, EYA1, NODAL, IFNAR1, TNKS2, NTRK2, FZD6, SMARCC1, SMO, NOTCH1, EEF2K, TP53, MAD2L1, BCL2L11, RB1, UBQLN1, NRAS, CASP3, RHOC, EPAS1, TIMP3, NRP2, DIMT1, NAMPT, ELAVL1, HTR2C, HNRNPA1, CDC34, CSF1R, CDH5, EZH2, ANAPC16, TRIM8, SCO2, RAB1A, ILK, KSR1, NOS3, HBP1, APAF1, BCL2L10, CCL22, TAF10, TRAF2, NFIB, TFAM, RPS6KB1, HSPA1B, TIMP2, S100B, DICER1, ING1, DPYSL2, ADCY9, AGO2, SPRY2, HIF1A, WNT10A, SOCS4, PLOD3, STAT5B, MNT, SLC5A5, MDM4, NKIRAS2, INPP5A, TRIP13, MLH1, POU5F1, ERBB4, GDNF, MAP2K3, FZD5, MYBL1, STOML2, EIF4E, LRIG1, IGF2BP3, MAP3K8, BAX, ADAM9, MSH2, PTGER4, THBS1, GNAI3, ATF4, CBX7, NID1, HDAC1, XRCC2, AHR, E2F1, RASGRP1, CYP2C19, ICOSLG, GATA6, SP1, ARPC3, TACC3, ERCC2, CTNND1, PAK2, MSH3, MAP3K10, ACTB, ATF3, TBXA2R, FBN1, LDLR, BTG1, CCND3, PPP1R13B, DNMT3A, ATG9A, SMAD4, LIN28A, PIK3C2A, EGFR, STAT1, TGIF1, TREM2, INHBB, S1PR1, SOX5, ABL2, BRMS1, VAV3, BMP1, BAMBI, WNT4, TGFBR1, ANXA1, PER1, MTOR, TP53BP2, FOXC1, CDKN1B, TRIB2, SOX9, CCL5, BIRC5, NEFL, EPHA2, PIK3CD, MEN1, ITGB3, ERN1, RAC1, NFKB1, PTPN11, HSPG2, CKAP5, MITF, NPAT, SULT1A1, NOTCH3, COL10A1, IL11, SRSF1, ADAM12, RAF1, KLHL20, PHC2, CIT, CD40, CERS2, KEAP1, NKD1, DMAC2L, DEFB4A, ABL1, SMARCA4, IGFBP2, HUWE1, NR1H4, PGR, RNASEL, BBC3, GPC3, SOD3, ADAM10, PTP4A3, CDK3, MMP24, HDAC6, GDF5, GFRA3, INSIG1, QKI, CBR4, PPM1A, RICTOR, NFKBIB, MTAP, IRF1, HOXB8, YWHAG, H2AX, IL6R, TBPL1, FCGR2B, GOLT1B, STC2, BNIP3, CCNE2, CYP7B1, SSRP1, KIF23, ITPR1, ABCC2, GLI1, CLDN1, CREB5, TRAF6, SLC1A2, RAP1B, ETS1, IRS1, CDH1, LAMTOR5, CHD4, CLDN18, DAXX, MT-CO2, VCAN, FBXW7, WT1, CEACAM6, CCNB1, GSK3B, RTN4, ANK2, RAB27A, ATR, COPS5, PSMD10, BTRC, ADCY6, HDAC2, PTEN, RAD52, IL33R, ACVR1B, TERF1, EN2, PKIA, NPNT, SETD2, PROX1, BID, RXRA, TGFB3, BNIP2, ARHGDIB, CALCR, PIAS1, SLC6A3, LAMC2, BUB1, BRCA2, COMMD1, BMAL1, PPM1D, CDKN1A, DOCK5, SPI1, CORO1A, TRIM68, VCL, CDH2, ANK3, PRKAA1, TIAM1, HK2, CLCN3, APOA5, GPD1L, CD274, TCF3, CLTC, PITX1, TCF7L1, BCL2, ITGB8, SREBF1, USP18, FGFR1, MYADM, MAPK7, NFATC3, AXL, LIN7C, MAGEA2, MBD2, CCL20, RNF2, HAS2, ELF4, TP63, BCL10, CCND2, SLC2A1, USP13, ID2, STAT3, IGF2, CXCL8, DLC1, OSBPL6, KRAS, MXD1, RUNX3

Column: mmc5.xlsx-TotalGO-Unnamed_19
Caption: Multimedia component 5
Genes (1033): SFPQ, SKP2, HSPA1B, GNA13, FOXC1, IGFBP3, POU5F1, AKT1, CYBB, HMOX1, CXCR2, CHEK1, FZD7, CCL22, CDKN1A, TERF1, MTA1, CTBP1, CLCN3, CEBPB, KLF4, CTHRC1, MPL, GSTP1, IGF1, SMURF1, BIRC5, STMN1, IRS2, APOE, CAV1, PDGFRA, CEP41, HMGB1, PIK3R3, ATF6, ROCK1, RAX, KDM6B, P2RX5, PCNA, ELAVL1, MEF2C, APOA5, TCF21, GRB10, ACLY, CREB1, XBP1, CASP3, VIM, TIMP1, CCNE1, REST, FKBP1B, CCR1, IRS1, JCHAIN, CYP2J2, GMNN, RAC1, NOTCH3, MMP14, RRAS2, VAMP2, ID2, PURA, FOXO1, MAP3K12, HOXA5, CXCL8, PMEPA1, CCNT1, ARL2, PTEN, NCOA1, CARD11, STAT5B, PLAT, FGFR3, PPM1A, HIPK1, TACSTD2, TFEB, MEPE, IGFBP2, PRKCE, TBXT, ANK2, FOXO3, EIF4A2, NFKBIB, SIRT1, MMP2, MAPK13, LRRFIP1, VEGFA, PDGFRB, SHANK2, MUC1, BCL3, FBN1, IFNAR1, TRAF6, CAB39, WNT10A, FGF2, REV1, INPP5D, ATG5, CACNA1C, SYT1, YWHAZ, SPARC, EEF2K, CDK4, PCGF2, BMP6, IMPA1, IGF2BP1, BMPR1A, LOX, CDK2, STX1A, TP63, UBE2C, CPEB4, PKD2, PLS1, IFNG, LRP6, SYCP1, MECOM, CRTC1, CDC27, UQCRFS1, ICOSLG, HIF1A, BID, COL10A1, TNKS2, TLR4, CSF1, CHUK, MYH2, PDE4B, TP53, YWHAG, ARID1A, MAP3K7, EGLN1, TFRC, ARID3A, TJP1, JAG1, BRAP, NR4A2, MTPN, TNFAIP3, SPRY2, HDAC9, ZFP36, PHF14, IFNB1, SNX6, PPARA, TCF3, TGFBI, MCM2, JADE1, WASF3, XRCC5, ARID2, ARPC3, NRAS, CDH5, SNCA, ILF3, SDC4, DLL4, IRF9, ATG9A, CD274, MAPK9, AXL, BMPR2, SPRED2, VLDLR, LGR4, VPS4B, FMR1, RASSF2, CXCL2, DNMT3B, TWIST1, PAK2, DHFR, LAMTOR5, PDCD10, E2F1, ADRB1, DPYSL2, ATF3, RASA1, BNIP3L, PIK3CG, GLI1, FGFR2, SFRP1, CCL1, PRKD1, IL18, HDGF, NKX3-1, CLU, BMP7, RBFOX2, PDGFA, PXDN, EPHA5, CKB, RHOC, CBLB, DOCK3, PRKAA1, MFN2, TRIM32, PGRMC1, SOX7, ILK, BSG, COL5A1, TRIM68, ABL1, DNAJC27, ATXN1, MAPK7, TGFA, CLDN18, IGF2BP2, ICAM1, AURKB, CCND2, FOXM1, HRAS, TLR3, TF, EED, PICALM, NCOR1, FGB, ATP5F1B, PLAU, TREM2, PTGS2, TICAM2, PAK1, BASP1, BMF, BTRC, HDAC2, ANXA1, USP18, NCAPG, KIT, MDM2, ING5, RICTOR, FZD3, IL6R, BAX, SATB1, BCL6, PTPRO, SPI1, CBR4, BACH1, FGA, BCAR1, SMAD4, COL3A1, CASP8, MAD2L1, SLIT3, MFAP4, CCN2, CCNB1, TBK1, AIP, OLFM4, SLITRK1, SKI, ARL6IP5, MARCKS, BMAL1, RAD23B, XIAP, CTNND1, FXN, KIF23, FZD6, ATG4C, HSPA4, MAPK3, VCL, KLF2, TGIF1, DDR1, SLC26A3, DNM1L, ATG16L1, FOXO4, PDGFB, NOX4, NR5A2, MTDH, NFATC3, TOPORS, CDC25A, PRKAR1A, HMGXB4, PPM1D, CD93, IRF5, BRPF3, NOTCH1, NR3C1, GPC5, PKD1, ZEB2, CDH1, HMGCR, DKK1, NOD2, CACNB2, MAFB, POMC, JUNB, WNT3A, RPS6KB1, TGFBR3, BTG1, BRMS1, SET, RHEB, ITPR1, BUB1, CCN1, OXTR, ARHGDIB, PTPN11, MECP2, TCF12, STK11, HNF4G, ELF4, SCO2, HOXD8, MEOX2, ABCA1, GNG13, CASP8AP2, SMAD2, LDLR, NKD1, STAT3, AGO1, PIK3R1, RAB10, NR2E1, SFRP2, YES1, ARHGEF2, EGF, TRIB3, PAX6, TET3, CDK2AP1, IRF7, OLR1, IGF2, ZAP70, EIF3A, RORC, EFEMP2, SYK, TRADD, CARD10, TXNIP, E2F3, TLR7, MMP15, IGF2BP3, TNIP2, RPS6KA4, RPL11, MTOR, CXCR4, TNFSF11, ETS1, KMT5A, TYMS, CSF1R, CDC14A, COMMD1, CTNNBIP1, ANGPTL4, COL1A2, CLDN1, JAZF1, PRDM1, SLC11A2, ARIH2, ARPC5, HOXA10, SOD2, CDKN1C, DIMT1, FSTL1, MAP3K10, NOTCH2, CHD4, CDKN2A, NCOR2, PITX1, SPIN1, TBX21, MXI1, SSRP1, IL4, PRDX3, NANOG, SETDB1, TERT, RAB24, CCL7, FRZB, RERE, S100A8, IL13, ULK1, PCBP2, CDKN2B, TCF7L1, MLH1, RXRA, APOB, TACC3, MTA2, ATG7, FOXA1, PARD6A, MXD1, BCL10, GRM7, ENG, MCL1, RAB15, DERL1, HIF3A, NODAL, IL12A, PSMD9, FBXO31, PPP1R13B, FBXW7, NEDD4L, MEF2A, TRPS1, CRIM1, FADD, BRCA2, TNFRSF12A, SLC6A4, HMGA1, PPP1CC, TNS1, NAV3, MT-CO2, RAN, RAB5A, DOCK7, CCND1, LRP1, BMPR1B, MITF, G6PC1, PSIP1, HMGA2, SOX9, PDGFC, ELN, TAX1BP1, CCL2, GREM1, FOSL1, SRSF1, CTNNB1, SOCS2, CD8A, RPTOR, PLXNC1, S100A9, SNAI2, FGF7, LPL, IL11, TAB3, AHR, SRC, MSH2, PRKACB, TUSC2, TAF9B, CDH2, TAF10, EDN1, RDX, PRKCD, HMGB2, DGUOK, IRF1, ATR, VAV3, LAMP1, JARID2, MYADM, NLN, FASN, BIRC7, SRF, VPS18, TRAK1, ITGB3, TGFB1, NABP1, SMAD3, RBP2, MBD2, HDAC6, RARB, JAK1, TGFB3, PIAS1, DUSP1, FGF8, MEN1, MMP16, PTPN2, GAPDH, TP73, AR, LHCGR, MZF1, TPM1, PLOD3, HNF4A, ACTG1, HDAC4, DRD1, RBBP8, TIA1, PIK3CA, GNAI3, RAB1A, ACVR1, EGFR, FLOT1, GPM6B, HSPA8, TNK2, CENPF, PPP2R2A, HTR2C, GOLT1B, APC, EPHA2, SNCG, HSPG2, CDC42, SP7, ZFPM2, DDIT4, CDKN1B, FGFR1, PER1, PIK3C2B, TIMP2, CXCL10, IFNGR1, UGT2B17, CPEB2, VAC14, PRPS1, SCARB1, THBS1, TNFSF13B, E2F5, PRDX1, PIK3R2, HSD17B1, PIK3C2A, ARHGAP19, NR1H3, MAPK1, NET1, ACTB, NR4A3, SOX2, ARHGAP26, AXIN2, KRAS, GPC3, RHOB, STAT5A, SOX4, PHC2, SIRT2, MAP3K5, MMP9, AGO2, CBX7, MYH9, FCGR2B, MET, THRB, H2AX, BCL2L11, SLC5A5, PDCD4, SELE, UBQLN1, KDM4B, COL1A1, IL1B, DAB2, RAD21, MTTP, AMOT, PRKAB1, PPP2R1B, PROX1, KIF1B, CA2, TSHZ3, CDK1, NFKBIA, LIN28B, GLI3, UCP2, GCM1, ERBB3, GSK3B, CHGA, ABCC2, NKIRAS2, NCSTN, CD68, GRM4, CCNA2, SOD1, DAPK2, SUFU, KLB, CACNB3, PGR, DAXX, MYLK, ACVR1C, ASZ1, STC2, SMC1A, DMD, ID1, EIF2S1, MRE11, TGFBR1, RDH10, JAK3, GNAI1, TRIB2, HOXB3, KLK6, DR1, PPARG, PLAUR, SEMA4D, GJA1, KLHL20, WNT7A, CERS2, ATG12, DUSP10, BAG1, IQGAP1, TLR2, TXN2, FSCN1, DTL, CPD, CORO1A, SOCS1, FMOD, KCNH2, ADAR, PROP1, TBPL1, ITGB8, CSNK1A1, WT1, MYB, FLOT2, PPP1R10, TGFBR2, SLC22A3, PAX8, CDKN2C, KLF15, PPARGC1A, RTN4, DVL1, BIK, ITCH, SNAP25, PDIA3, CADM1, MAGI2, ACSL1, METTL3, POSTN, CUL2, TSG101, TNFRSF10B, TNFSF10, CD226, RAF1, ERCC2, NID1, ATF4, RRAS, SMAD7, IGF1R, GATA3, NLRC5, ERCC8, KBTBD2, KAT2B, ROBO1, SOX6, ANAPC16, ITGA5, SLC16A1, TNF, ERBB2, RUNX1, PIEZO1, ERBB4, PRKG1, IL33R, PTCH1, PTK2, LAMC2, TRIM8, RBL1, IL10, NRP2, FRAT1, NR1H4, APP, MIF, LEFTY1, ALK, IGFBP5, VMP1, CCND3, ARHGEF19, INHBB, BGLAP, MGMT, CBL, SPAG9, FEN1, XPA, LEF1, STAT1, ANXA2, INSIG1, RAB14, ISCU, SNAI1, SMO, RB1, BCL2L2, N4BP1, ABCB11, TAB1, POU4F2, RAPGEF2, LTF, FOXP1, JUND, ABL2, NCAN, CDC7, DEFB4B, LGALS1, EFNA3, EEF1A2, WNT4, RORA, E2F2, RHOA, SLC2A1, PIK3CB, ARF4, OSBPL6, COL4A1, GFRA3, SRCIN1, APOC3, CISH, SULT1A1, BRCA1, RUNX2, EIF4G1, DICER1, HUWE1, BCL11A, MAP3K1, HOXA7, BDNF, POLR1H, NFKB1, CD24, ADAM12, PIK3CD, PTK2B, HNRNPU, MYL9, TFPI, NPC1, CYP7B1, PRKCZ, DYRK1A, CDC34, WNK1, ARID4B, TBXA2R, MCM8, EGLN3, SMN1, MMP7, PSME3, MAPK8, SMAD1, TAB2, CIT, TGFB2, SP1, ESR1, MAP3K9, USP14, PRKCH, RNASEL, CDK6, ADAM9, BBC3, TTK, IRF4, YY1, PTGER4, STIM1, NOS3, ACSL4, AKT3, RGS2, PBX1, PSMA3, GABARAPL1, GNAI2, SOCS3, CCNE2, ARNT, TOMM20, MNT, PRKCB, AMFR, SIAH1, DLL1, NAMPT, MLEC, HAS2, PTPN9, JUN, SLC22A7, SRR, SDCBP, DNMT3A, TRAPPC2, SLC2A4, RAP2A, MYC, FOS, SMARCA4, NBN, TFAM, PTP4A1, WNT1, CRKL, STK4, CTCF, KCNN4, XRCC2, SPHK1, LGALS9, SPRY1, HOXB5, MAP4K4, CARM1, DDAH1, ABCG2, SERPINE1, MAPK14, RAB11FIP2, TRIM24, MALT1, CDK16, CAMK2D, NLK, MEIS1, TNFAIP1, CD40, CXCL5, COL4A2, STAT6, TRAF2, RHO, USF2, SLC1A2, FOXG1, SHC1, DYRK2, KEAP1, MATR3, RET, MAP3K8, CCNA1, ATM, PTPN1, WEE1, ULBP2, PRKDC, CYP8B1, CALCR, LASP1, GLUL, MMP1, GATA6, DKK3, JAK2, EPAS1, CLDN10, MTSS1, ANK3, SERPINB9, IRAK1, DOCK1, EYA1, IKBKB, S1PR1, PRDX6, DLC1, TBCA, RBL2, KCNH1, LIN28A, PON1, EP300, PTP4A3, CEACAM6, KDR, KREMEN2, RAD51, MAP2K1, PSMD10, HES1, TRIM11, SALL4, CYP2U1, IMPDH1, BNIP2, HECW2, LEFTY2, CLOCK, DEFB4A, NF1, RBBP4, CCL5, BCL2L1, HDAC8, ANLN, BCL2, HPGD, PLK1, COL5A2, MSH6, TP53BP2, GPD1L, FGF11, HK2, SREBF1, UBE2N, SLC6A3, CD44, FGG, COPS5, TICAM1, AKT2, BMP2, SERPINH1, NCOA3, FOXP3, BTK, KDM3A, TRAF3, TIAM1, ITGB1, CPT1A, GDNF, SGPP2, CAPRIN1, EZH2, LIF

Column: mmc5.xlsx-TotalGO-Unnamed_20
Caption: Multimedia component 5
Genes (984): ENG, IRF2, NCOR1, DERL1, MMP9, METTL3, PEBP1, TP53BP2, MTA1, SIRT2, MNT, ATR, LRP1, MTOR, BMPR1A, RUNX3, KLF2, HNRNPU, TCF21, SPHK1, NLRC5, TRAF4, MCM2, ANG, RIN2, PON1, G3BP2, FADD, MAPK9, EGFR, GLI3, KDM2A, SOX5, CDKN2B, FSTL1, DNM1L, SERPINH1, NRAS, SUFU, GNAI2, CSNK1A1, ADAM10, IRF1, AGO1, FMR1, MSH6, BCL2L1, SMURF1, WNT1, PDE4B, CENPF, GPD1L, XBP1, TCF7L1, RELA, MUC1, AURKB, WNT10A, BMPR1B, COL10A1, ABCA1, ILF3, STC2, KDM4B, MEOX2, POU5F1, RRAS, JAK2, NR3C1, IRS2, BMP7, GPD1, CDH5, NAA10, ISCU, NR0B1, PAX6, CDC34, RORA, JAK1, H2AX, AMOT, ARHGAP26, GNAI3, TICAM1, MTPN, PAK4, STX1A, PSMD9, SFRP4, DRD1, BCL2, IL18, BNIP3L, E2F2, NOTCH2, VIM, ATM, KIDINS220, DYRK1A, SPAG9, DOCK1, HMOX1, NR1H4, SOCS4, VAV3, TNFSF11, ACTB, BCL11A, GPNMB, TNF, PAK2, BID, RBBP8, RAP1B, VDAC1, UCP2, PRKAR1A, PTK2B, TGFBR2, MYH9, ARHGEF2, HMGB1, STAT5A, NOD2, RAB10, SPRED2, COL4A2, NODAL, IL13, DNMT1, PKD1, PTPN1, ZAP70, IRF7, CDK6, WNT3A, SATB2, SOCS1, FGFR3, MSI2, ARNT, RAC1, ANK2, TRIB3, DEFB4A, TRIM24, CLTC, POU4F2, TSG101, ESR1, LOXL4, ATF6, TERT, SIRT1, ACVR1, E2F1, ATG4A, SP1, ERCC2, IL1B, BMPR2, CYLD, PCGF2, MAP2K1, MTSS1, PLAT, USF2, FGF2, DAXX, CPD, ATG12, BTRC, MAPK13, ARPC5, PTPRD, NCOA1, MSC, PRKAB1, TIMP2, YBX1, PLOD3, POR, BCAR1, GFRA3, IL6R, OSTF1, TAF9B, ZEB1, PAK1, MTA2, DNMT3B, RASA1, CLU, MYO1D, CCNT1, EP300, ARF4, CORO1A, SYT1, CYBB, PDCD4, ADAM9, CYP7B1, CLCN3, SALL4, THBS1, PRKACB, TBXT, PTGS2, HOXB8, EEF2K, FZD5, CARM1, CBLB, TJP1, SOX4, BUB1, SLC6A4, GDF5, COL3A1, WT1, JAK3, SPP1, GLUL, HMGCR, ZFPM2, RBL1, ILK, LGALS9, ANGPTL1, TRIM8, CCNJ, INPP5D, WASF3, S100B, VCAN, COMMD1, ITCH, CARD11, CASP8, MGST2, PIM3, RASGRP1, FBXO31, PRKG1, ABL2, FGFRL1, CYP19A1, PSMD10, MCL1, TNFSF10, ATF4, SETDB1, HPSE, NCAN, SNCA, CCR6, SOD1, RASSF2, COPS8, RAB1B, FASLG, HOXA1, FOXA1, SET, TIAM1, ELN, SFRP1, JUND, TIMP3, PIAS3, KDR, SLIT3, GSK3B, TNFRSF10B, KCNN4, CSF1R, GADD45A, CPEB4, LPL, CDKN1C, CD276, RGS2, ZIC3, UBE2N, NKX3-1, UBE2I, TNFSF13, CD226, PDGFRB, RAB15, UBQLN1, TAB2, SMARCC1, CDKN1B, NF1, AXIN2, ICAM1, LEF1, ITGA6, CDKN1A, HDAC8, RAB14, EIF4G1, BCL3, CCNE2, RAX, ACTG1, IKBKE, PURA, NASP, PTCH1, DUSP10, S100A8, TGFBR3, RPTOR, TNFAIP3, MRE11, PPP2R5E, HUWE1, P4HB, UPF2, CCNF, FGF7, BCL2L11, TRIM11, EYA1, NKIRAS2, GREM1, SOD2, PRMT5, MALT1, MMP15, PTPN9, PLAUR, BRCA1, TAB1, SNX19, NET1, PKIA, PIK3R2, HSPA1B, ACVR1B, SHC1, BMAL1, BRCA2, NOTCH1, BSG, RHO, NR4A2, TGFB1, LAMP1, ARIH2, SMC1A, SERPINE1, SDC1, FOXC1, UGT2B15, TCF3, NFKBIB, DCUN1D2, CCR1, MCAM, MBD2, COL1A2, BTG2, PIK3CA, SDC4, GPC3, STUB1, CCNE1, EIF2S1, SNCG, AGO2, COL4A1, INPP4B, RUNX1, DEFB1, KSR1, JADE1, RBBP4, LGR4, CD68, MTDH, ARID1A, FBXO11, AKT3, DGUOK, HES1, IFIT2, MEF2C, DLL1, CCN2, MASTL, FGG, RCAN1, MLH1, DMD, POLE3, MZF1, FOS, BRPF3, ONECUT2, P2RX5, DKK1, EPHA5, NKD1, MDM4, MAP3K9, ESRRA, CIT, FUT8, ANLN, TERF1, CTBP1, SULT2A1, MSH2, FXN, PPM1A, FOXP1, ELMO2, MAP3K10, GRB2, BIRC7, SND1, PTGER4, KLF11, DOCK7, ADAR, PRKD1, EIF3A, MAP4K3, CCND1, CCL5, BNIP3, LGALS1, SMAD2, GNAI1, FOXO1, SPRY2, INSIG1, HECW2, CXCR2, ABCC2, CASP8AP2, AR, TF, DKK2, HOXA7, SCARB1, XRCC5, CA2, PLXNB1, HDAC4, PRKCD, GRIA2, BDNF, FASN, CCNT2, EPHA2, CPT1A, TGFA, SMAD5, CDX2, STAT6, TRIM32, RASSF8, HMGB2, SFPQ, ACLY, SOX9, FBN2, RAB12, BNIP2, ULK1, IL25, DHFR, ELAVL1, TACSTD2, GAPDH, LTF, NTRK2, IQGAP1, CEBPB, CDH1, TAF5L, YWHAG, FOXO3, VPS18, RAB27A, RFX6, GNG13, RAP2A, FZD3, HOXA10, TBXA2R, CDKN2C, SERPINI1, GPS1, NCKAP1, PTPN11, RORC, CNR1, S100A9, COL1A1, PRKCB, APC, JUN, PAX8, NOX4, HNRNPA1, RAB13, GPM6B, SPARC, EDN1, AXL, EGLN1, GCM1, PDGFRA, BTK, LIF, TRIP13, MYADM, PHC2, ZFYVE9, DVL1, CBL, TCF12, BMF, TP63, CXCL2, STAT3, PIK3R1, STAT1, ACVR1C, MTAP, CTHRC1, SMAD3, PIK3R3, MAFB, IFNG, SETD2, TGFB3, KLF13, NR4A3, MYB, CCN1, MFN2, ERBB2, HAS2, DDR1, PRKAA1, NAV3, NBN, FEN1, TYMS, PROX1, OLFM4, CXCL10, CDC7, FKBP1B, PRKCE, ANXA2, PAM, CCNB1, CDK4, DUSP1, PPARGC1A, FCGR2B, PPARG, SMO, SKI, FURIN, CD40, IKBKB, TLR2, TGFBR1, ROBO1, POSTN, PGR, HNRNPD, COL5A3, TFPI2, TNFRSF11A, STK11, FGA, MYC, SH3BGRL, CYP2C8, MECP2, GRM7, CAV1, TNS1, DOCK4, SOX6, PIK3CD, XIAP, IL6, MIF, EXOSC2, MEN1, CACNB3, KLHL20, MAPK1, RBL2, FZD6, MAP3K12, BIK, CDC25A, CXCL5, ARHGDIB, TLR3, CALCR, PIK3CB, VPS4B, CACNA1C, OTUD7B, GJA1, CDKN2A, MET, PPP1R13B, NUMB, NCOA3, SREBF1, STMN1, MDM2, RET, CYP11B2, HADHB, APOB, FGB, DAB2, PPP2R2A, APAF1, IL10, RCOR1, AQP4, MAPK14, PTPRF, ANK3, GSTP1, KCNH2, RASSF5, STK4, CXCL8, TFAP2A, LIN7C, PIK3C2B, ABL1, WWP1, CHUK, ASZ1, PLK1, SOCS2, WNT7A, TNFRSF12A, SNAP25, APOA5, PGRMC1, MAP2K7, TRIM71, CCNA2, SFRP2, TNKS2, HOXB7, MYLK, TP53, SDHD, EZH2, MMP24, SOCS6, CEMIP, KCNH1, STOML2, DEK, ARL6IP5, TACC3, MMP2, CSF1, APP, PRKDC, JUNB, TWIST1, ATF3, HDAC2, SNAI1, MAD2L1, MAPK3, IL4, EGR2, MMP11, TLR7, JAG1, CXCR4, ARPC3, IL12A, EHD2, MECOM, TRAF6, AHR, GOLT1B, RAD50, CBX4, CDC42, KIT, LIMK1, PIAS1, TBK1, DMAC2L, FAS, PIKFYVE, CTNNB1, N4BP1, RAPGEF2, GLI1, SEC24D, ADCY9, PIK3C2A, CREB1, NFKBIA, CXCL12, NSD3, ITPR1, FBXW7, CHRM1, COL5A1, DLL4, PEA15, RHOA, DAPK3, ANXA1, IGFBP5, NLN, HNF4G, LLGL1, TRIM68, RXRA, SMAD4, CAB39, SRF, TREM2, LAMTOR5, MLEC, UBE2C, CBX7, SH2B1, SPI1, PPIF, PIEZO1, SLC5A5, EGF, PSMA3, HTR2C, PKD2, PCNA, TPM1, SCAI, CCND3, RAF1, THRB, SMAD7, VHL, SH3GL2, CD24, CDK2AP1, SPRY1, KIF23, PCBP2, FGFR1, DYRK2, KDM4A, CASP7, REST, BBC3, CAMK2D, LIN28A, APOE, ATG5, KLF4, SHANK2, WNK1, CYP7A1, MAGEA2, CDK1, SRSF1, CCL22, NFKB1, MT-CO2, RPS7, PTK2, MAGI2, TFRC, HOXA5, BECN1, ARID4B, CAMK2G, RHEB, VAMP2, ACTR2, TUSC2, SLC2A4, IRS1, RHOC, IL10RA, DIMT1, CHEK1, BMP6, RAB11FIP2, KLB, MEF2A, RARB, RAB5B, MATR3, CEACAM6, DR1, DNMT3A, RB1, IL33R, DAPK2, BCL6, TLR4, TGIF2, FBN1, PTTG1, VAC14, PDCD10, HRAS, CHGA, CCL2, LRP6, ATG7, MAP3K5, GATA3, DICER1, NCOR2, AKT1, TBX21, CLDN1, HDAC1, CLOCK, MAP2K3, S1PR1, MMP7, SELE, HBP1, FOXG1, PDGFB, VEGFA, BAX, HIF1A, TGFB2, SGPL1, DLC1, MAPK7, EGLN3, PICALM, FGFR2, HK2, TMEM64, ACSL1, SOCS3, ZFP36, SYNCRIP, CD93, IGFBP2, ALK, NOTCH3, TNFSF12, ATG4B, MAPK8, AGO4, PPARA, LAMC2, EI24, BIRC5, MEIS1, PDGFA, TFPI, TRAF2, CD274, JCHAIN, PSME3, VEGFC, CDK2, RPS6KB1, TCF7, HDGF, IGF1, HOXB5, RHOB, HMGA2, BCL10, MYH2, SDCBP, G6PC1, IGF1R, YES1, PTEN, INHBB, AMFR, PPP1CC, MAP3K8, TET3, IL17RB, KIF26B, YY1, FGF8, IRF4, TP73, YWHAZ, RRAS2, RAB5A, PTPRO, PODXL, LAMC1, JPH2, TLE4, ID2, ERBB4, ARL2, PPP2R1B, TSPAN14, GDNF, CEP41, UQCRFS1, RAN, SRC, RAD51, GATA6, NAMPT, TNIP2, RAB11FIP1, CCL1, ADCY6, CDK16, ERBB3, PARD6A, CPEB1, ATG16L1, MAP3K7, USP14, PIM1, SNAI2, TFF1, ITGB1, IRAK1, MMP14, USP13, HSPA8, ZNRF3, NR1H3, RUNX2, POMC, LDLR, AKT2, BASP1, NOS3, E2F3, BCL2L2, CCND2, ALCAM, GCSAM, KRAS, SYK, NFATC3, PIK3CG, KAT2B, PDLIM5, CDK8, WNT4, APOC3, IFNB1, SIX2, FZD7, PTPN2, RAD21, STK40, ANAPC16, SIRT6, TAB3, BMP2, PATZ1, FOXP3

Column: mmc5.xlsx-TotalGO-Unnamed_21
Caption: Multimedia component 5
Genes (984): BIRC5, YAP1, CCNL1, ERCC8, CTNNBIP1, RAF1, CCL7, FUT4, TSHZ3, XRCC5, CCL22, TP53BP2, CASP3, NOX4, PIAS3, PPP1R13B, SOX7, AKT3, SOCS1, ABL1, NBN, IGF2BP1, ABCA1, DAB2, FADD, CCN2, IL12RB2, WNT10A, NF1, IL10RA, ADCY6, COL1A1, VHL, PIAS1, PLAUR, ATF4, PCK1, PPIF, LOXL2, PIK3CA, OSTF1, MSI2, PTPN1, BAX, RBP2, SMURF1, CDK3, GPD1L, TRAF3, KRT5, YWHAG, MMP7, SPHK1, LIF, NCOR2, PIK3R2, CERS2, CHGA, AKT2, APOA5, CYC1, VSNL1, NTF3, PPARG, BCL2L11, DOCK7, PLOD3, MGST2, RAB27A, FOXP3, CRKL, LGR4, PPARA, CYP7B1, ADAMTS6, CASP8, CXCL12, CYLD, CSF1R, CREBZF, CDKN2A, MEN1, CTNNB1, CD93, PADI2, ATM, RAB13, GRB10, STUB1, SOCS3, TREM2, DICER1, TFAP2A, RB1, SFPQ, SKP2, S100A8, FGF7, GNA13, BIK, MYLIP, PIK3R1, TNFAIP3, ACLY, GREM1, PDGFC, INPP5F, NR0B1, HDGF, BRD7, HOXA7, KEAP1, NFATC3, IRF1, IL4, PRKAB1, HOXB8, BRCA2, VPS18, FOXN3, SOX9, RASSF1, SETD2, HDAC2, RAD50, TFPI, MAOA, HOXA5, MEF2C, ATP5F1B, E2F1, METTL3, PDHA1, LDLR, TP63, POU4F2, ARID1A, IL33R, RNF43, RPS6KB1, ACSL1, SNAP25, IFNB1, TRAF7, FBN2, NFKBIB, MTA1, SPAG9, DAPK1, HDAC8, ARHGAP26, CCND1, PCNA, MMP15, STAT1, SMAD2, TRAK1, NKX3-1, RHOA, UBE2C, CACNA1C, TNFSF10, DVL1, USP18, E2F2, LAMC1, USP14, IL6, VEGFA, TNFSF11, ACVR1C, PICALM, RGS2, STAT3, OLR1, TSG101, GRIA2, VPS4B, MIF, KLHL20, KAT2B, DLL4, PRDX3, THBS1, AGO2, NR1I2, NABP1, TRIP13, FGFR3, FGF8, PITX1, NUMB, RORA, RPS6KA4, ULK1, FOXG1, TRIB3, SOD1, CRIM1, SYT1, SHC1, PTTG1, MTPN, RAC1, TNF, ITGB8, CEP41, PTK2, PTGER4, BBC3, RORC, NR4A2, SOX5, RHOB, EZH2, SFRP2, CARM1, TTF1, ACSL4, KIF23, TNK2, NFATC2IP, PRDX1, SPRED1, FOXM1, RELA, ZFP36, EFEMP2, RNASEL, BRCA1, FBXO31, CA2, CXCR4, PLXNC1, YES1, MCM2, FBXW7, NR1H4, KIT, MITF, HMGA2, PPP1R10, NTRK2, ABL2, PPP1CC, BTRC, MCM8, STC2, BRMS1, ELMO2, TIAM1, AR, CYBB, SLCO1B1, NKD1, POLE3, TGFB2, PDIA3, NR1H3, CPEB3, SETDB1, ADCY9, PRKAA1, MEF2D, TAF5L, CHD4, IRF4, RUNX1, ATF6, KDM3A, CDK16, MYLK, RBL1, MAP3K8, ATG5, AURKB, AMFR, TNFRSF12A, RASA1, SH2B1, BGLAP, NCOA3, GPS1, SREBF1, NR4A3, ARL2, AGO4, NPAS3, COPS5, IL10, PRKCE, BCL2L1, MEOX2, GRB2, SIRT6, BECN1, EEF1A2, IFIT2, PRKCZ, SPARC, APP, GPM6B, TGFA, CDK4, STK4, HBP1, JARID2, DNAJC27, ATG4B, FGF11, MECP2, FAS, PCGF2, TXN2, NCAN, AIP, ACVR1, BMPR1A, SIRT1, H2AX, FGFR2, ACTB, SCARB1, VDAC1, CYP2C19, CEBPB, WT1, SNAI1, VCAN, ROCK1, KLF2, RHEB, LZTS1, DERL1, DHX40, TLR3, PTK2B, KRAS, LHCGR, DRD1, USP13, ERBB2, CD44, CCNA2, DEFB4B, ITGB1, NKIRAS2, MBD2, ANXA2, RUNX3, TIMP2, KLF4, SPDEF, MAP3K10, TGFBR1, COL4A2, DUSP1, XRCC2, MEIS1, P2RX5, TNFSF13, JCHAIN, RBL2, UBE2I, ITCH, GDNF, FOXP1, NET1, TAF10, ITGB3, YOD1, PDGFB, FOXC1, HTR1B, P4HB, POU5F1, RTN4, HNF4G, XBP1, EEF2K, TOPORS, ARL5A, TACSTD2, JAK3, ROS1, MDM4, CLTC, TFAM, TICAM2, TCF7, COMMD1, TGFB1, HDAC1, SRF, SPRY1, CDK2, BNIP3, MAP2K3, MTOR, RAB5B, PAM, LAMTOR5, OXTR, MYH9, TFRC, AXIN2, BTG2, PTGS2, HNRNPU, SIRT2, DKK1, CAMK2D, PIM1, PDCD10, HIPK3, SP1, POMC, TBXA2R, NCKAP1, WNT3A, DNM1L, ATG16L1, DMD, FGG, ITGA11, TAB2, PTEN, BCL10, ARF4, MALT1, MASTL, CEACAM6, IGFBP5, LIMK1, TP53INP1, ERBB4, ILK, SLIT3, HLA-G, GLI3, TWIST1, HDAC9, PRKCH, TPM1, GATA3, APOE, PTBP3, MMP24, MYD88, PLAT, MAP3K7, MAZ, ZFPM2, MMP14, IL1B, SERPINB5, FOXF2, TRIM24, PXDN, CASR, CSF1, PIK3C2A, CDK1, EP300, SRGAP1, SELE, ENG, S1PR1, RAB5A, DKK2, ANK3, STAT5A, CD40, COL5A2, CXCR2, PKN2, GADD45A, LAMC2, ASF1B, FGA, UPF2, DOCK5, CACNB2, RRAS, SMAD4, SDCBP, ARID2, TRAF6, MSH6, MMP9, GNAI1, SMO, CREB1, NODAL, INHBB, COL5A1, VCL, MAPK13, TOB2, SOX4, IGF2, ITPR1, MYB, HMGB2, SLC7A5, TP53, GSTP1, MXI1, SLC6A3, TFPI2, ARHGEF19, IQGAP1, RDH10, HELLS, CHRM1, HNRNPD, HDAC6, CALCR, CDH2, JAK2, PPP2R2A, PALS1, BIRC7, RAN, PRKD1, MMP11, NCOR1, SUFU, JUN, PKD1, NARS1, NPC1, MAD2L1, TAF9B, HDAC4, ARPC5, CREG1, AXL, LIN28A, PIK3CB, CDC34, PSME3, NAV3, ESRRA, AGO1, SLC39A8, STMN1, RAB11FIP2, PCBP1, CAV1, SDC1, IRS1, TUSC2, WNT1, HES1, JADE1, MGMT, TNIP2, DR1, PRKACB, CBL, FZD3, KLK6, CCL2, MDM2, SIVA1, MAP2K1, CADM1, NR5A2, RAB1B, RYR3, CD226, PGRMC1, MAP4K4, HOXB5, LEFTY2, CXCL8, CREB5, VAC14, RET, CDKN2C, WNT7A, ERN1, ARHGEF2, TGFB3, TMEM64, CCNE1, YY1, HOXB7, CCL1, TBK1, ARNT, PHC2, TET2, HIF1A, RHOC, ARID3A, ZEB1, CCL20, PPM1D, COL3A1, MYO10, TGFBR3, BMI1, NID1, ERBB3, TERT, MZF1, CENPF, MNT, APOB, IFNAR1, SLC6A4, CDH5, MSC, TGFBR2, TRIM71, CDKN2B, CHD9, TRAF2, NFKB1, RAPGEF2, ROBO1, CDH1, GSK3B, FSTL1, STAT5B, CCNA1, BAMBI, PTPN11, FCGR2B, MET, GNAI2, PPP2R1B, LTF, EGF, HRAS, CDC25A, MEF2A, SALL4, FZD5, CDK8, FOXO1, MYL9, HMGB1, GMNN, UBE2N, ARPC3, NASP, TBX21, DNMT3A, DUSP2, NR3C1, GPC3, CCL5, MSH2, RAD52, ABCB11, TLE4, EDN1, SGPL1, POR, NANOG, EGFR, CHUK, TCF7L1, SNCA, YBX1, LIN7C, PIK3R3, SULT2A1, PBX1, CCNT1, MMP2, IL11, FKBP1B, MYH2, DDAH1, HMGCR, PLXNB1, TIMP3, ADAM10, FMOD, CAPNS1, PROP1, STOML2, IL18, CCDC88A, G3BP2, HNF4A, BMAL1, EED, BMP2, PON1, ABCG2, CDKN1B, TLR2, MUC1, HTR2C, GDF5, TBXT, IGFBP2, ANK2, IL13, CBX4, PSMA3, PDLIM7, INSIG1, TERF1, PROX1, DUSP10, IRF7, GNAI3, SKI, POLD1, SATB2, BASP1, PDLIM5, PTP4A3, SERPINE1, IGF1, BMP7, ZAP70, GSR, REST, NRAS, CIT, INPP5D, PTCH1, ILF2, CTHRC1, TBPL1, TTK, PRKG1, EYA1, HNRNPA1, MAP3K14, GAPDH, SOD2, LGALS9, NOD2, SMARCA4, MYCN, UCP2, RAD51, ATG12, TACC1, ADAMTS9, ANXA1, CCNF, MFN2, CACNB3, SPRY2, RAB14, CORO1A, MLEC, CXCL5, DIMT1, FOXA1, SOX6, PSMD10, PLK1, COL1A2, PURA, HMOX1, SND1, NOTCH1, CLDN1, CARD10, AGTR1, SMAD1, NRP2, GATA6, FOSL1, RASGRP1, SMAD3, SMARCC1, TLR4, PTPN2, HAS2, MAPK3, NMI, MAPK1, TRADD, TRPS1, MAGI2, IRS2, SOX2, FOS, PAX6, LGALS1, TACC3, MYC, STX1A, EPHA2, LOX, SPP1, PRKAR1A, LEF1, SIAH1, MAPK14, DHFR, VLDLR, APAF1, ATG2B, TCF21, CSNK1A1, MCL1, CD68, ITGA9, PDCD4, DLL1, PIKFYVE, PRKDC, MAP3K5, FRZB, PEBP1, ING4, PTPRO, MAP2K7, MYO1D, TAB3, NCAPG, COPS8, KPNA4, OLFM4, EIF4E, KSR1, FZD6, ADRB1, CCR1, THRB, RPTOR, DLC1, SSRP1, CLU, IKBKB, RARB, SATB1, MMP16, CPEB4, HOXA10, NCAM1, ESR1, SUZ12, JAK1, CNR1, PIK3CG, VAV3, GJA1, SFRP1, NOS3, ANG, PPM1A, KIF1B, PIK3CD, BCL2, EGR2, SNAI2, TRAF4, TAB1, RICTOR, TNFRSF11A, IRAK1, KDR, CDK19, STK11, VEGFC, GPD1, PRKCB, PKD2, DNAJA4, HOXB3, DOCK1, NFKBIA, DNMT3B, RBBP4, MSMO1, DOCK4, BCL6, CBX7, PPARGC1A, SYK, DEFB1, VPS35L, ADAR, CLDN10, BUB1, BCL3, BMPR1B, PTPN9, NTRK3, PDGFRB, AKT1, SEL1L, RXRA, PSMD9, SPI1, APC, DNMT1, TCF3, KCNN4, SRC, NCSTN, PDGFA, IRF2, BMP6, TICAM1, GPNMB, CDKN1A, NAMPT, CCR6, MECOM, TRIM8, FGF2, XIAP, NEDD4L, LRP1, PDGFRA, ANAPC16, FMR1, SMC1A, CXCL10, FGB, CCNE2, PTPN14, TLR7, GLUL, TIA1, FOXO3, LRP6, S100A9, INPP5J, RAP1B, NEO1, GABARAPL1, DYRK2, ATG9A, NLN, ERCC2, MAPK7, RAB12, HPGD, IL12A, SRGAP2, BMPR2, SLC11A2, FBN1, PRKCD, ATG4A, GLI1, FZD7, UBR5, CDC42, TYMS, EI24, JUND, DDIT4, AHR, DGUOK, RAD21, SLC1A1, SMAD7, UBA7, EGLN3, PAK1, SLC2A1, SH3GL2, LPL, CDK6, USF2, IFNG, CCNB1, DAXX, PKNOX1, SRSF1, ICAM1, SOCS2, REV1, CD276, HADHB, WNT4, FASLG, NR2E1
